Gene lists read by software from the paper's tables and supplementary files (Rummagene). Names were converted to human gene symbols, whatever the organism studied; row order is not kept.

Genes (21): SLC23A2 DPP4 ADHFE1 C1S BPGM GATA4 AVPR1A C1R GALR2 GALR1 CEACAM6 GABRB1 USE1 SELENOT FAABTP SMIM3 PFKFB1 KLF13 FOXA1 IL1R1 LRRN2
Column: rsos140252supp3.xlsx-output5-Gene
Caption: Table S3 describes the resulting protein set, with scores and references

Paper: PMC4448867
